Source: Rummagene, which extracts columns of genes from supplementary tables. Genes are given as human symbols even where the study used another organism, and not in the table's order.

Genes (6): DDIT3, IL17A, IL22, IL23A, IL6, KRT17
Column: research.0344.f1.docx-1-Gene

Paper: PMC11301704
